Gene lists read by software from the paper's tables and supplementary files (Rummagene). Names were converted to human gene symbols, whatever the organism studied; row order is not kept.

Genes (20): ACTG1 ATM ATR BRAF CCND1 CDC27 CYLD DIS3 EGR1 FGFR3 GNAS IRF4 KRAS NRAS PIK3CA PRDM1 RB1 TENT5C TP53 TRAF3
Column: cancers-11-00917-s001.xlsx-TAS_results_n_36_31_RR_5_ND-Unnamed_6
Caption: Click here for additional data file

Paper: PMC6678219
